Paper: PMC7281309
Gene lists read by software from the paper's tables and supplementary files (Rummagene). Names were converted to human gene symbols, whatever the organism studied; row order is not kept.

Column: mmc6.xlsx-ALL_KS_PLOTS_pval_ranked_dotplo-Supplementary_Table_4_KS-test_pvalues_for_genes_represented_in_the_library_Rank_is_indicated_from_lowest_to_highest_p-value_in_each_condition
Caption: Supplementary Table 5
Genes (125): ALDH1A1 ALDH1A3 AR BRCA1 BRCA2 CARM1 CAV1 CCND1 CCNE1 CDC25B CDK7 CREBBP E2F1 EP300 ESR1 ESR2 ESRRA ESRRB ESRRG ETV4 FOXA1 FOXA2 HDAC1 HDAC3 HDAC4 HMGB1 HMGB2 HNF4A HNF4G HNRNPU JMJD1C KDM1A KDM3A KDM3B MED1 MED23 MED24 MTA1 MTA2 MUC1 NCOA1 NCOA2 NCOA3 NCOA4 NCOA6 NCOR1 NCOR2 NR0B1 NR0B2 NR1D1 NR1D2 NR1H2 NR1H3 NR1H4 NR1I2 NR1I3 NR2C1 NR2C2 NR2E1 NR2E3 NR2F1 NR2F2 NR2F6 NR3C1 NR3C2 NR4A1 NR4A2 NR4A3 NR5A1 NR5A2 NR6A1 NRIP1 OTUB1 PARK7 PARP1 PELP1 PGR PHB1 PHB2 PIAS1 PIAS3 PIAS4 PIN1 PLK1 PPARA PPARD PPARG PPARGC1A PPARGC1B PRMT1 PSME3 PUS1 RAF1 RARA RARB RARG RB1 RBM14 RBM39 RNF4 RORA RORB RORC RXRA RXRB RXRG SAP30 SENP1 SIN3B SMARCA4 SNAI1 SRA1 SUMO1 TBL1X TBL1Y TGFB1I1 THRA THRB TRRAP UBB UBC UBE2I UBE3A VDR VEGFA

Column: mmc5.xlsx-logs_only-Unnamed_1
Caption: Supplementary Table 4
Genes (123): ALDH1A1 ALDH1A3 AR BRCA1 BRCA2 CARM1 CAV1 CCND1 CCNE1 CDK7 CREBBP E2F1 EP300 ESR1 ESR2 ESRRA ESRRB ESRRG ETV4 FOXA1 FOXA2 HDAC1 HDAC3 HDAC4 HMGB1 HMGB2 HNF4A HNF4G HNRNPU JMJD1C KDM1A KDM3A KDM3B MED1 MED23 MED24 MTA1 MTA2 MUC1 NCOA1 NCOA2 NCOA3 NCOA4 NCOA6 NCOR1 NCOR2 NR0B1 NR0B2 NR1D1 NR1D2 NR1H2 NR1H3 NR1H4 NR1I2 NR1I3 NR2C1 NR2C2 NR2E1 NR2E3 NR2F1 NR2F2 NR2F6 NR3C1 NR3C2 NR4A1 NR4A2 NR4A3 NR5A1 NR5A2 NR6A1 NRIP1 OTUB1 PARK7 PARP1 PELP1 PGR PHB1 PHB2 PIAS1 PIAS3 PIAS4 PIN1 PLK1 PPARA PPARD PPARG PPARGC1A PPARGC1B PRMT1 PSME3 PUS1 RAF1 RARA RARB RARG RB1 RBM14 RBM39 RNF4 RORA RORB RORC RXRA RXRB RXRG SENP1 SIN3B SMARCA4 SNAI1 SRA1 SUMO1 TBL1X TBL1Y TGFB1I1 THRA THRB TRRAP UBB UBC UBE2I UBE3A VDR VEGFA

Column: mmc9.xlsx-ana12_H1781_H1819_H3122_H2087_H-Unnamed_16
Caption: Supplementary Table 8
Genes (172): ADGRF5 AK2 AKIRIN1 ALDH3B1 ALK ANKH ANKRD29 ANKRD35 ANXA1 ANXA2 AP1S3 AP5Z1 APOBEC3A AQP7 ASB7 ASCC2 ASXL1 ATF1 ATP1A4 ATXN1 BAHCC1 BARX2 BMP2 C12orf76 CAB39 CCDC34 CCN4 CCND3 CCNI CD55 CDCA7L CEACAM3 CEACAM6 CHURC1 CLEC19A COL21A1 CPD CREB3L4 CTNNBIP1 CUX1 CWC15 CYP27C1 CYP2B6 DAGLB DAXX DENND3 DGKD DMRT2 DNAH11 DNAJB1 DOCK5 DOCK9 EDN1 EEIG1 ENO1 ENPEP ENTPD6 EPAS1 EPHA2 ERI3 ERRFI1 ETS1 ETS2 ETV3 FAM124B FNIP2 FOXK1 GARIN2 GC GRB2 HK2 IER5 IGFL1 IL18 IQGAP1 IRAG1 KRT15 KRT3 KRT4 LIF LMO3 LMTK2 LNX1 LRATD2 LRMDA LTA4H LTBP1 MAD1L1 MAFK MALSU1 MANSC1 MAP2 MAP2K3 MAP4K3 ME3 MECOM MFSD6 MGST1 MMP7 MORN3 MRPL16 MRPL38 MRPS15 MYO5C NARS2 NCAPH NCOR2 NEMP1 NFIB NR5A2 NXN PACSIN3 PAQR8 PAX6 PCDHAC2 PCOLCE2 PDGFC PDLIM1 PHYHD1 PIK3CB PIP4K2A PIP5K1A PPP2R2A PSMC6 PTGER4 RAB10 RAB11A RAI1 RASAL2 RBM39 RBMS2 RBMS3 RICTOR RNF185 RPS6KA3 RUNX1 RUSC1 SCNN1A SDC1 SKOR1 SLC2A2 SLC35F5 SLC7A6 SMIM20 SPOP SRP54 SRSF10 ST18 STPG4 STX1A TBC1D14 TGFBR2 TLE1 TLR10 TMEM184B TRIM34 TTC39C TTLL11 TWF1 TXNDC16 TXNDC2 UBE2D3 UBE2H ULK4 USP13 USP2 WDR64 WDR74 ZBTB38 ZC3H12C ZG16 ZNF133

Column: mmc19.xlsx-Sheet1-Supplementary_Table_17_DGIdb_query_results_from_candidate_FOXA1_targets_Supplementary_Table_16; mmc19.xlsx-Sheet1-Unnamed_1; mmc19.xlsx-Sheet1-Unnamed_3
Caption: Supplementary Table 19
Genes (10): ADAMTS1 FGFR3 GJA5 IGFBP3 LOXL2 MB PADI2 RBMS3 SULT2B1 THBS1

Column: mmc16.xlsx-Supplementary_Table_14-Supplementary_Table_14_Differentially_expressed_genes_in_H1819_after_knockdown_of_FOXA1; mmc16.xlsx-Supplementary_Table_14-Unnamed_1; mmc16.xlsx-Supplementary_Table_14-Unnamed_2
Caption: Supplementary Table 15
Genes (171): ADAMTS1 ADGRF5 ADTRP AGFG1 AKAP12 APOO ARHGAP29 ARHGEF4 ARL2BP ARRB1 ASF1B ASIC1 ATP7B B4GALT6 BHLHE41 BIN2 BLNK BLTP1 BMP7 BOK CBX6 CCDC92 CDK14 CERS4 CGNL1 CLDN11 CLIC3 CNR2 COL12A1 COL3A1 COL5A2 CRIM1 CTF1 CTSC CYP1B1 DCPS DHRS3 DLL3 DNAAF5 DYNC1LI2 DYNC2H1 EDEM2 EFHD1 EHF EID1 ELOVL1 EPN2 EVPLL FAM110B FAM174B FAM234B FAM241A FAT3 FBN2 FGFR3 FN1 FNDC3A FOXA1 FOXB1 FRAS1 FRY FXYD3 GALNT13 GATM GCNT1 GFRA1 GJA5 GJB3 GNPTAB GPR176 HDDC2 HES2 ID1 ID3 IFI16 IGFBP3 INHA ITGB2 IVNS1ABP JPT1 KLHL29 KNSTRN LCP1 LFNG LHPP LOXL2 LRCH2 LRP1 LRP11 MAGI2 MAP1B MB MFGE8 MMP12 MPI MROH6 MT2A NPPB NUAK2 NUS1 OLFML1 P2RY6 PADI2 PAGR1 PAM PCDH1 PDE6D PGM2L1 PHYHD1 PIEZO2 PLA2R1 PLAAT2 PLK2 POGK PPARG PPP1R14B PRODH PROSER1 PRR15L PRSS27 RAB3D RABL6 RAP1GAP RAPGEF2 RBMS3 RBPMS RHOC RNF19A RPUSD3 RUBCNL S100A6 SCFD2 SCN9A SERPINF1 SFRP1 SHB SLC25A43 SLC27A6 SLC2A14 SLC37A1 SLC37A4 SLC38A4 SLC4A2 SLIT2 SPINK2 ST3GAL1 ST6GAL1 ST6GALNAC2 STRADB STS SULT2B1 TBX6 TCEAL9 TDRD9 TEAD3 TGFBR3 THBS1 TINCR TMEM130 TMEM205 TNIK TP53I11 TSPAN3 TULP3 UBR7 UQCC2 USP44 VILL WNT3A WNT7B ZBTB7C

Column: mmc14.xlsx-Supplementary_Table_8B_MDACC_DE-Unnamed_1
Caption: Supplementary Table 13
Genes (1749): A4GNT AADAT AASS ABCA10 ABCA13 ABCC5 ABHD17B ABHD8 ABL2 ABO ABR ABRA ACBD5 ACE ACOT2 ACP7 ACSL5 ACSL6 ACSM2B ACSS1 ACTA1 ACTL7B ACTR3 ACTR3C ACTRT3 ADA2 ADAMTS12 ADAMTS18 ADAMTS19 ADAMTS7 ADAMTSL1 ADARB1 ADCY10 ADD3 ADGRG1 ADGRG3 ADGRL2 ADH4 ADHFE1 ADK ADM2 ADPRM AFG1L AGAP3 AGAP9 AGBL5 AGL AGPAT3 AGTPBP1 AGTRAP AHNAK AIDA AIP AJAP1 AK9 AKNAD1 AKR1A1 AKT3 ALG2 ALKBH1 ALLC ALOX15 ALOXE3 ALPG ALPK1 ALPK3 ALS2CL AMELY AMPD3 AMY2A AMY2B ANAPC11 ANG ANKRD10 ANKRD24 ANKRD27 ANKRD34B ANKRD46 ANKS6 ANP32E ANXA4 AOPEP APBA1 APBB2 API5 APOBEC3B APOL5 AQR ARFGAP2 ARHGAP10 ARHGAP18 ARHGAP24 ARHGAP42 ARHGAP5 ARHGEF25 ARHGEF5 ARID1A ARID5A ARID5B ARK2N ARL13B ARL14 ARL15 ARL5C ARL8B ARMC12 ARMC2 ARMCX1 ARRB1 ARRDC1 ARRDC2 ASAH1 ASAH2 ASB4 ASB8 ASH1L ASPH ASTN1 ATE1 ATF4 ATF7IP ATMIN ATOX1 ATP2B1 ATP4A ATP5MG ATP5MJ ATP6V0B ATP6V1C1 ATP9A ATXN7L3B AVEN AZIN1 B3GALNT1 B3GNT5 BABAM1 BACC1 BANP BAZ2A BBOF1 BBOX1 BBS7 BBX BCL3 BCL9L BCO2 BHLHE40 BICDL1 BIRC3 BLID BLTP2 BMP1 BNIP1 BOC BOLA2 BPGM BPHL BPIFB1 BPIFB4 BPTF BRMS1 BRMS1L BTG4 BTK BTN2A2 BTNL2 BTNL8 BZW1 C10orf88 C11orf16 C14orf180 C14orf93 C18orf54 C19orf33 C19orf44 C19orf53 C1D C1GALT1 C1QTNF1 C1QTNF6 C1RL C1S C1orf167 C1orf50 C1orf87 C21orf58 C2orf15 C3 C3orf18 C5orf34 C6orf15 C6orf47 C6orf58 C6orf89 C8orf33 C9orf50 C9orf85 CA12 CA7 CABP7 CACNA1C CACNB4 CACNG2 CACNG6 CACYBP CALHM6 CAMKK1 CAMTA2 CAPN12 CAPN14 CARHSP1 CARNMT1 CASP4 CASP8 CAT CATIP CATSPERE CATSPERG CBFA2T3 CBLB CC2D2A CCAR2 CCDC117 CCDC13 CCDC146 CCDC167 CCDC191 CCDC27 CCDC57 CCDC63 CCDC7 CCDC74B CCDC87 CCDC91 CCIN CCL11 CCL25 CCN4 CCNA1 CCNB1IP1 CCNB3 CCNE1 CCNF CCNT1 CCNYL1 CCR2 CCR3 CCR5 CD109 CD300LF CD320 CD40LG CD44 CD52 CD59 CD79A CDC20B CDC26 CDC42BPG CDC42EP1 CDC42EP2 CDC42EP3 CDC42EP5 CDC42SE1 CDCP1 CDIPT CDK10 CDK5R1 CDKN2A CDKN2B CDKN2D CEACAM3 CEBPB CENPA CEP104 CEP120 CEP63 CEP72 CEP76 CFAP210 CFAP300 CFAP43 CFAP58 CFHR1 CHAT CHCHD7 CHEK2 CHIC1 CHKB CHL1 CHPF2 CHRM2 CHST10 CHUK CIITA CIMAP1B CIMIP2A CIPC CLDN10 CLDN18 CLDND1 CLEC18B CLEC4G CLIC4 CLIP1 CLK2 CLRN1 CLTB CMPK2 CMTM4 CMTM7 CNOT4 CNOT6 CNP CNPY4 CNR1 CNTN2 CNTN3 COA3 COA7 COL11A1 COL11A2 COL21A1 COL4A6 COL6A2 COMMD8 COPS2 COPS6 CORO1C COX15 COX6C COXFA4L3 CPEB1 CPLANE1 CPT1A CRACR2A CRCT1 CREB5 CREM CRHR1 CRISP1 CRK CRTC2 CRYBB3 CSAD CSAG1 CSE1L CSGALNACT2 CSMD2 CSMD3 CSTPP1 CTAGE6 CTCFL CTDSP1 CTPS2 CTSE CUL9 CUTA CWC22 CXCL1 CXCL6 CXCR2 CXCR5 CYB5D1 CYP11B2 CYP24A1 CYP26A1 CYP2W1 CYP4Z1 CYREN CYS1 DAW1 DAXX DAZ1 DCAF12L1 DCAF6 DCHS2 DCK DCLRE1A DCTN3 DCUN1D2 DCUN1D4 DCXR DDB1 DDC DDI2 DDR1 DEFB108B DEFB4A DEMA1 DENND1B DENND6A DGKD DGKH DHFR2 DHODH DHRS11 DHRS7B DHX9 DIABLO DICER1 DIDO1 DIPK1A DISC1 DIXDC1 DKK1 DLEC1 DLST DMXL1 DNAH14 DNAH3 DNAI4 DNAJB12 DNAJB4 DNAJC2 DNAJC28 DNAJC3 DNAJC8 DNASE1L1 DNLZ DNM1 DNTTIP2 DSC3 DSCAM DSE DSG1 DSN1 DST DSTYK DTL DTNA DTNBP1 DTX2 DUSP10 DUSP11 DUSP15 DUSP26 DUSP7 DYNC2H1 EAPP ECE2 ECHDC1 EEF1D EFCAB6 EFHB EFNA5 EFR3B EGFL8 EGFLAM EHD2 EIF2S2 EIF4E EIF4EBP2 EIF5 ELK3 ELOA ELOB EMILIN3 EMP2 ENO3 ENOSF1 EPB41L2 EPCIP EPHA5 EPYC ETFB ETHE1 ETNPPL ETV3L EVA1C EVX1 EXOC3L2 EXOC4 EXOC6 EYA1 FA2H FABP5 FAH FAIM FAM120C FAM133B FAM135B FAM161A FAM174A FAM174B FAM186B FAM193B FAM209B FAM20A FAM217B FAM81A FANCD2OS FANCM FAR1 FAR2 FASTKD5 FBF1 FBH1 FBN3 FBXL12 FBXO25 FBXO33 FBXO4 FBXO44 FBXO5 FBXW10B FBXW12 FCGBP FCGR2C FDX2 FECH FEN1 FEZF1 FEZF2 FGF2 FGF5 FGFR1 FGFR1OP2 FGR FHIP2B FIBP FIRRM FKBP3 FLG FLT4 FLYWCH1 FN1 FNDC11 FOSL2 FOXA1 FOXD4L1 FOXE3 FOXP2 FOXR1 FRYL FSCN1 FSD1 FSTL4 FUT1 FXYD3 FXYD5 FYB1 FZD3 GAB1 GAB4 GABBR1 GABRB3 GABRP GADL1 GAK GALE GALK1 GALK2 GALR1 GAS2L2 GAS6 GATA5 GATD3 GCDH GDA GDNF GDPD2 GEMIN2 GFAP GFRA3 GFRAL GINS2 GJA3 GLIPR1L2 GLMN GLRA2 GLT6D1 GLT8D1 GNA12 GNAI1 GNG10 GNGT1 GOLGA6A GOLGA7 GOLGA8F GOLGB1 GOLM1 GOT1 GPATCH11 GPATCH3 GPM6A GPN2 GPR12 GPR149 GPR25 GPR3 GPRC5D GPS1 GPS2 GRAP GRAP2 GRB7 GREM1 GRHL3 GRIK2 GRIN1 GRIN3B GSG1 GSN GSTK1 GTF2A1L GTF2H1 GTPBP10 GTPBP6 GXYLT1 GYPE H1-7 H3-5 H4C3 HADHA HAO1 HAO2 HAP1 HARS1 HAS2 HAUS3 HAX1 HCAR2 HDAC1 HDAC4 HDAC9 HDIP1 HDX HECA HELB HEMGN HERC2 HERC3 HERPUD2 HES6 HHIPL1 HIC2 HIF3A HIGD1A HIKESHI HIP1R HIPK1 HIPK4 HIRIP3 HIVEP3 HJV HK1 HLA-C HLA-G HMCN2 HMHB1 HMX3 HNRNPC HOMEZ HOOK1 HOOK2 HOXB7 HOXC4 HOXC8 HOXC9 HPCAL1 HSCB HSD3B2 HSF4 HSFX1 HSP90AA1 HSPD1 HTR3D HTR6 HTR7 HTRA3 HYAL1 HYLS1 IARS1 ICAM1 ICE2 ICOSLG IDS IFITM3 IFNA10 IFNE IFT122 IFT52 IFT81 IGF2BP3 IGFBP3 IGFL1 IKZF3 IL13RA2 IL17RC IL17RD IL17RE IL18BP IL1A IL1RAP IL2 IL20RB IL27 IL33R IL38 IL4 IL5 IL6ST INPP5F INSC INSYN2A INTS6 INTU IPO8 IQCE IRAK2 IRF5 ITGA3 ITGB3 ITGB4 ITGB6 ITGB8 ITLN1 ITM2B IVNS1ABP JADE1 JADE3 JHY JPH2 JRK JUNB KALRN KANK1 KANSL2 KATNAL2 KATNBL1 KAZN KBTBD6 KBTBD7 KCNAB1 KCNAB2 KCNC2 KCNG3 KCNH4 KCNIP4 KCNJ9 KCNK2 KCNK7 KCNMB2 KCNQ2 KCNQ4 KCTD2 KCTD8 KDM1B KDM3A KDM4D KEL KIF15 KIF18A KIF21B KLC1 KLC4 KLF16 KLF5 KLHDC10 KLHL11 KLHL30 KLHL34 KLHL8 KLK11 KLK12 KLK3 KLK5 KLK6 KLRC1 KLRC3 KMT2C KPNA2 KRI1 KRT16 KRT17 KRT32 KRT40 KRT81 KRT86 KRTAP1-3 KRTAP10-11 KRTAP15-1 KRTAP19-6 KRTCAP2 KSR2 KYAT3 L3MBTL1 LACTB LAIR1 LAMA4 LAMB1 LAMB3 LAMC2 LARP1 LCE1B LCN12 LDB3 LDHC LETM2 LGALS9 LHFPL7 LIG3 LILRA5 LILRB3 LILRB5 LIMK1 LIMK2 LINGO4 LMAN1 LMAN1L LMF2 LMNA LOXL1 LPA LPIN1 LRP1 LRP12 LRP1B LRR1 LRRC34 LRRC37A2 LRRC7 LRRC8E LSMEM1 LST1 LY9 LYPD2 LYPLA1 MACF1 MACO1 MADCAM1 MAGEA11 MAK MALT1 MAML1 MAN2B2 MANEA MAP2K3 MAP3K19 MAP3K9 MAP4K2 MAPK8 MATCAP1 MATN4 MAX MBIP MBNL2 MBOAT1 MC4R MCC MCL1 MCRS1 MDM4 MDP1 MEAF6 MEAK7 MECOM MECP2 MED11 MED12L MED18 MEGF10 MEIG1 MESD MESP2 METTL26 METTL6 METTL9 MFSD12 MGAT4B MICALL2 MIGA2 MINAR1 MINK1 MIPOL1 MITF MKNK1 MLF1 MMP1 MMP17 MMP19 MMP28 MMP3 MOGAT2 MOSPD2 MPDU1 MPIG6B MPP4 MPZL2 MRC2 MRGBP MROH7 MRPL39 MRPL52 MRPS15 MRPS16 MRPS18B MRPS9 MRTO4 MS4A10 MSANTD1 MSH5 MTHFD2 MTHFR MTMR3 MTOR MTSS1 MTUS2 MUC1 MUC12 MUC16 MUC7 MUTYH MXI1 MYB MYBL2 MYBPC1 MYC MYCN MYEOV MYH10 MYH11 MYL12B MYL6 MYL6B MYLK2 MYLK4 MYO19 MYO1D MYO1E MYORG MYPN MYSM1 MZT2A NAA16 NAA25 NAA35 NABP1 NACA2 NADSYN1 NAIF1 NANOS2 NAPB NASP NAT1 NBEA NBEAL1 NBPF15 NBR1 NCAPH2 NCKAP5 NDUFA7 NDUFB6 NDUFS7 NDUFS8 NEB NEBL NEDD4 NEDD8 NEDD9 NEK7 NELFE NEMF NEU1 NFATC1 NFE2L2 NGDN NHEJ1 NHLRC1 NHLRC3 NID2 NKAP NLE1 NLRP13 NLRP3 NLRP4 NLRP7 NME6 NMT2 NMUR2 NNMT NNT NOL8 NPAP1 NPAS2 NPM2 NR2C1 NR2E3 NR4A1 NR4A2 NR4A3 NRP2 NTF4 NTHL1 NTN4 NTN5 NTNG1 NTRK2 NUDC NUDT1 NUDT21 NUFIP2 NUP155 NUP43 NUP58 NUP98 NUS1 NXPH2 NYAP1 OAS3 OASL ODAD1 OGDH OIT3 OMA1 OR10J1 OR10T2 OR10V1 OR13C3 OR1D2 OR1E2 OR1I1 OR1L1 OR2A12 OR2A14 OR2A7 OR2B3 OR2D2 OR2G2 OR2L2 OR2T2 OR4C12 OR4D1 OR4F21 OR4F3 OR4K2 OR52K2 OR5AC2 OR5AR1 OR5D13 OR5D16 OR5D18 OR5M8 OR6C4 OR6S1 OR6Y1 OR8D2 ORC5 OSBPL2 OSMR OSR2 OTOA OTOF OTX2 OXLD1 P2RX6 P2RY13 P2RY6 P3H3 P4HTM PABIR1 PACRG PACS2 PAFAH1B3 PAGR1 PAK4 PAK5 PALB2 PANX3 PAOX PAQR4 PARD3B PARM1 PARP1 PARS2 PATJ PATL1 PAX6 PAX8 PCBD1 PCDH11X PCDHB10 PCDHB16 PCDHGC3 PCSK6 PDCL3 PDE4A PDE8A PDIA3 PDLIM2 PDLIM4 PDLIM5 PDPK1 PDPR PDXK PDZRN3 PEF1 PEX16 PEX7 PF4V1 PFDN6 PGAM4 PGBD2 PGPEP1 PGR PHF1 PHF20L1 PHLDB2 PHOSPHO1 PHOX2A PI4K2B PI4KA PIDD1 PIEZO2 PIGU PIK3AP1 PIK3CA PIK3R5 PIM3 PINX1 PIP PITPNC1 PKD1L1 PKD1L2 PKIA PKM PKN1 PLA2R1 PLAA PLAAT2 PLAGL1 PLAU PLCB1 PLCD3 PLCD4 PLEKHB1 PLEKHG7 PLEKHM3 PLPPR1 PLXDC1 PLXND1 PML PMPCA PMS1 PMS2 PNMA3 POC1A PODNL1 POFUT1 POFUT2 POLA1 POLR1H POLR3K POT1 POTEA PPARA PPARGC1A PPHLN1 PPIB PPIL1 PPIP5K1 PPM1B PPOX PPP1R12A PPP1R13L PPP2R2B PPP2R5C PPP4R4 PPTC7 PRAME PRAMEF11 PRDM1 PRDM8 PRKACA PRKCI PRKCZ PRKN PRM3 PRMT8 PRORP PRR14L PRR19 PRR23C PRR23E PRSS2 PRSS50 PSCA PSEN1 PSMA6 PSMB4 PSMB6 PSMD5 PSMF1 PSTPIP2 PTCD3 PTCHD4 PTGFRN PTK2B PTPN20 PTPRA PTPRC PTPRD PTPRG PTRHD1 PTTG1 PTTG1IP PTTG2 PUDP PURA PXN QPCT QPCTL QRFPR QRICH1 RAB26 RAB2A RAB37 RAB3IP RAB6A RABEP2 RABL2A RAD17 RAET1L RAI1 RAMAC RANBP10 RAP1A RAP2A RAPGEF5 RAPH1 RASAL2 RASGRP1 RASSF2 RBBP6 RBBP8 RBFOX1 RBM10 RBM24 RBM3 RBMS1 RBPMS RCAN1 RCAN2 RCC1 RDH14 RDM1 RECQL5 REL RELB RELN REV1 RFK RFX4 RFX5 RGPD1 RGS3 RGS8 RHBDL2 RHOBTB1 RHOF RIBC1 RIF1 RILPL1 RIMKLA RIMS1 RLIM RMI1 RMND5B RNF128 RNF149 RNF151 RNF17 RNF19A RNF19B RNF207 RNF214 RO60 ROBO1 ROBO2 ROCK1 ROMO1 RPA2 RPGR RPL18A RPP21 RPP38 RPS2 RPS3 RPS6KA3 RPS6KB2 RPS6KC1 RRM1 RSAD2 RSPH9 RTF2 RTKN RTL3 RTN2 RTN4 RTN4RL1 RUFY2 RUFY3 SAA4 SAGE1 SAMD8 SAMSN1 SARNP SATB1 SAXO2 SBF1 SBK1 SBNO2 SBSN SCAMP1 SCMH1 SCN1B SCN3A SCN4A SCN9A SCNM1 SCRN3 SCUBE2 SDHA SEC14L2 SEC23A SELE SELENOS SEMA3C SEMA4B SEMA4D SEMA6C SERF1B SERINC3 SERPINA9 SERPINB10 SERPINB3 SERPINB6 SF1 SF3A3 SFI1 SFR1 SGK2 SGSM1 SH2D5 SH2D7 SH3BGRL2 SH3BP2 SH3RF2 SH3TC1 SHC2 SHC4 SHISAL1 SIGLEC7 SIK1 SIPA1L3 SIRT2 SIVA1 SKIL SLC11A2 SLC12A5 SLC12A6 SLC13A5 SLC14A1 SLC16A12 SLC16A2 SLC17A2 SLC18A1 SLC1A2 SLC22A4 SLC23A2 SLC23A3 SLC24A4 SLC25A16 SLC25A2 SLC25A21 SLC25A37 SLC25A42 SLC25A47 SLC26A11 SLC26A6 SLC26A8 SLC29A4 SLC2A11 SLC2A14 SLC33A2 SLC37A3 SLC39A13 SLC41A3 SLC44A5 SLC47A2 SLC5A10 SLC5A2 SLC60A1 SLC60A2 SLC67A1 SLC6A14 SLC6A2 SLC6A9 SLC71A1 SLC7A14 SLC8A1 SLK SLMAP SLTM SLX9 SMAD5 SMAD7 SMC2 SMDT1 SMG1 SMIM12 SMUG1 SNCB SNRNP70 SNRPB2 SNRPN SNX16 SNX6 SOBP SON SORBS2 SORCS1 SORCS3 SOX5 SOX9 SPACA5B SPAG1 SPAG9 SPAST SPATA21 SPATC1 SPEF2 SPG11 SPG7 SPIC SPINK4 SPINK6 SPINT1 SPOPL SPPL2C SPRY3 SPTY2D1 SQOR SRD5A3 SREK1IP1 SRP54 SRSF11 SRSF6 SRY SS18 SS18L2 SSH1 SSTR5 SSU72 ST3GAL1 ST7 ST8SIA2 ST8SIA3 STARD7 STAU2 STC1 STEAP2 STK24 STK31 STK32C STMN1 STRA6 STYK1 SUCO SUMO1 SUN3 SUPT16H SUSD6 SYCP2L SYN2 SYNJ1 SYNRG SYPL2 SYT15 SYT8 SYTL3 TAC3 TACO1 TACR2 TAF1 TAF1A TAF1D TAF4B TAF9 TAFA3 TAPBP TARBP2 TAS2R45 TAS2R50 TBC1D16 TBC1D21 TBC1D25 TBC1D28 TBC1D2B TBC1D3 TBC1D9B TBPL2 TBR1 TCAF2 TCF12 TCIRG1 TCTA TDP1 TDP2 TEAD4 TECTA TEDC2 TENM2 TERB2 TET1 TET3 TEX22 TFAM TFF3 TFPT TGIF1 TGM2 THBS3 THEM4 THEM5 THSD7B TIMCC TIMP4 TINAGL1 TLL2 TLR1 TLR3 TM7SF2 TM9SF1 TMCO4 TMEM125 TMEM135 TMEM182 TMEM184A TMEM205 TMEM223 TMEM247 TMEM256 TMEM43 TMEM82 TMIE TMLHE TMPRSS12 TMPRSS7 TMPRSS9 TMSB4X TMSB4Y TMTC1 TMX3 TNFAIP2 TNFRSF6B TNIP1 TNPO1 TNRC6C TOP1MT TOP3A TPD52 TRADD TRAM1L1 TRAPPC1 TRAPPC11 TRAPPC2 TRAPPC2L TRAPPC3 TRAPPC9 TREX2 TRHR TRIM10 TRIM16 TRIM31 TRIM36 TRIM42 TRIM5 TRIM58 TRIM69 TRIM71 TRIML1 TRMT2B TRNP1 TRPC3 TRPC4 TRPC6 TRPC7 TRUB1 TSC22D1 TSGA10 TSLP TSPAN14 TTC1 TTC23 TTF1 TTLL3 TTYH1 TUBB2B TUBE1 TWF1 TXNDC12 TXNL1 UBA52 UBC UBE2D2 UBE2E3 UBE2I UBE2W UGP2 UGT1A1 UGT2A3 UGT2B17 UMODL1 UNC5B UNCX UQCC2 UQCC5 UQCR10 URGCP USF2 USF3 USP1 USP25 USP4 USP50 USP6 USP7 USP9Y UTP11 UTRN UTS2 VAC14 VAPA VASP VCF2 VDR VILL VIPAS39 VMP1 VPS13A VPS13B VPS26A VPS72 VSTM1 VSTM2A VTA1 VTCN1 VWA3B VWA5A VWA8 WASF1 WASHC2C WBP2 WDCP WDFY3 WDR44 WDR45 WDR46 WDR47 WDR5 WDR59 WFDC2 WFDC6 WIF1 WNK1 WNK3 WNT10A WRAP53 XAGE1B XDH XRCC6 YAF2 YBX2 YME1L1 YTHDF1 ZAP70 ZBTB11 ZBTB16 ZBTB2 ZC2HC1C ZC3H11A ZC3H12A ZCCHC10 ZCCHC13 ZDHHC19 ZDHHC9 ZFP30 ZFP36 ZFP36L1 ZFY ZGPAT ZKSCAN2 ZKSCAN5 ZMAT1 ZMYM3 ZNF101 ZNF136 ZNF155 ZNF16 ZNF20 ZNF230 ZNF232 ZNF257 ZNF274 ZNF346 ZNF35 ZNF37A ZNF391 ZNF407 ZNF436 ZNF461 ZNF491 ZNF510 ZNF521 ZNF536 ZNF544 ZNF564 ZNF567 ZNF593 ZNF605 ZNF653 ZNF664 ZNF669 ZNF672 ZNF679 ZNF680 ZNF681 ZNF703 ZNF705D ZNF705G ZNF711 ZNF740 ZNF785 ZNF791 ZNF792 ZNF805 ZNF808 ZNF93 ZNG1A ZNHIT1 ZSCAN10 ZSCAN16 ZSCAN21 ZSCAN22 ZSCAN26 ZSWIM3 ZYX

Column: mmc3.xlsx-FINAL-Supplementary_Table_1_Gene_coverage_in_shRNA_library_used_in_this_study
Caption: Supplementary Table 2
Genes (121): ALDH1A1 ALDH1A3 AR BRCA1 BRCA2 CARM1 CAV1 CCND1 CCNE1 CDC25B CDK7 CREBBP E2F1 EP300 ESR1 ESR2 ESRRA ESRRB ESRRG ETV4 FOXA1 FOXA2 HDAC1 HDAC3 HDAC4 HMGB1 HMGB2 HNF4A HNF4G HNRNPU JMJD1C KDM1A KDM3A KDM3B MED1 MED23 MED24 MTA1 MTA2 MUC1 NCOA1 NCOA2 NCOA3 NCOA4 NCOA6 NCOR1 NCOR2 NR0B1 NR0B2 NR1D1 NR1D2 NR1H2 NR1H3 NR1H4 NR1I2 NR1I3 NR2C1 NR2C2 NR2E1 NR2E3 NR2F1 NR2F2 NR2F6 NR3C1 NR3C2 NR4A1 NR4A2 NR4A3 NR5A1 NR5A2 NR6A1 NRIP1 OTUB1 PARK7 PARP1 PELP1 PGR PHB1 PHB2 PIAS1 PIAS3 PIAS4 PIN1 PPARA PPARD PPARG PPARGC1A PPARGC1B PRMT1 PSME3 PUS1 RAF1 RARA RARB RARG RB1 RBM14 RBM39 RNF4 RORA RORB RORC RXRA RXRB RXRG SAP30 SENP1 SIN3B SMARCA4 SNAI1 SRA1 SUMO1 TBL1X TBL1Y TGFB1I1 THRA THRB TRRAP UBE2I UBE3A VDR
